Paper: PMC10157236
Gene lists read by software from the paper's tables and supplementary files (Rummagene). Names were converted to human gene symbols, whatever the organism studied; row order is not kept.

Column: Table4.XLSX-Sheet1-Gene_refGene
Caption: Click here for additional data file
Genes (22): ARID1A, BCL2, BRAF, CARD11, CCND3, CREBBP, EGR2, EP300, EZH2, FBXW7, H1-4, KMT2D, KRAS, MEF2B, MYD88, NSD2, PCLO, STAT6, TBL1XR1, TNFAIP3, TNFRSF14, TP53

Column: Table3.XLSX-Raw_data-Unnamed_7
Caption: Click here for additional data file
Genes (62): ARID1A, ATM, BCL2, BCLAF1, BCOR, BIRC3, BRAF, CARD11, CCND3, CD36, CD58, CIITA, CREBBP, EGR2, EP300, EZH2, FBXW7, GNA13, H1-2, H1-4, HLA-B, ID3, IKBKB, ITPKB, KLHL6, KMT2C, KMT2D, KRAS, LRP1B, MED12, MEF2B, MPEG1, MYD88, MYOM2, NCOR2, NOTCH1, NOTCH2, NOTCH3, NRXN3, NSD2, PCLO, PIK3CD, PIM1, POT1, PRDM1, RAG1, RET, RIPK1, ROBO2, SPEN, STAT6, TBL1XR1, TCF3, TET2, TGM7, TNFAIP3, TNFRSF14, TP53, TSC2, TYK2, ZMYM3, ZNF608

Column: Table2.DOCX-0-Detection_gene
Caption: Click here for additional data file
Genes (12): ARID1A, ATM, B2M, BCL2, BCOR, BIRC3, BRAF, CARD11, CCND1, CCND2, CCND3, CD36

Column: Table2.DOCX-0-Detection_gene_1
Caption: Click here for additional data file
Genes (12): CD58, CD79B, CHD2, CREBBP, DDX3X, EGR2, EP300, EZH2, FBXW7, GNA13, H1-4, ID3

Column: Table2.DOCX-0-Detection_gene_2
Caption: Click here for additional data file
Genes (12): IKBKB, ITPKB, KLHL6, KMT2D, KRAS, LRP1B, MAP2K1, MED12, MEF2B, MYC, MYD88, NOTCH1

Column: Table2.DOCX-0-Detection_gene_3
Caption: Click here for additional data file
Genes (12): NOTCH2, NRAS, PCLO, PIK3CA, PIM1, POT1, PRDM1, RET, RIPK1, SAMHD1, SF3B1, SIN3A

Column: Table2.DOCX-0-Detection_gene_4
Caption: Click here for additional data file
Genes (11): NSD2, SPEN, STAT6, TBL1XR1, TCF3, TGM7, TNFAIP3, TNFRSF14, TP53, XPO1, ZMYM3
